Source: Rummagene, which extracts columns of genes from supplementary tables. Genes are given as human symbols even where the study used another organism, and not in the table's order.

Genes (1033): A1CF, A4GALT, ABCA4, ABCB11, ABCF3, ABHD16A, ABO, ABRAXAS2, ACAD10, ACADS, ACBD4, ACOT2, ACOT4, ACOT6, ACP3, ACSM2A, ACSM2B, ACSM5, ACVRL1, ADAMTSL3, ADAR, ADGRL2, ADK, AFG1L, AFG2B, AGBL2, AGER, AGPS, AHR, AIF1, AKAP1, AKAP7, AKR1A1, AKT2, ALDH2, ALDOA, ALKAL2, ALMS1, ALOX15, AMHR2, AMIGO1, ANKFN1, ANKRD28, ANKRD9, AOC1, AP3B2, AP5B1, APH1B, APOBR, APOC1, APOE, APOL1, APOL3, APOL4, ARHGEF25, ARHGEF26, ARID5B, ARL11, ARMC9, ARPC2, ARRB2, ARRDC2, ARSB, ARSJ, ASAP3, ASCC2, ASCC3, ASCL2, ASS1, ASXL2, ATF7, ATP1B3, ATP5F1D, ATP5MC2, ATP6V0A1, ATP6V0D2, ATP9B, ATXN2L, B3GNT7, B4GALNT1, BANF1, BANP, BAZ1A, BCAM, BCAS1, BCDIN3D, BCL11A, BCL11B, BDH1, BEND3, BICD2, BIN3, BMI1, BNC1, BPTF, BRD3, BSN, BSND, C10orf71, C12orf60, C14orf132, C17orf58, C1QTNF4, C1orf210, C2orf78, C3orf70, C4BPA, C5orf63, CA2, CA8, CACNA2D1, CACNG4, CACUL1, CAD, CALCRL, CALR, CAMK2G, CAMKV, CASKIN1, CATIP, CATSPER1, CAVIN4, CBLB, CCDC137, CCDC141, CCDC158, CCDC17, CCDC184, CCDC63, CCDC71, CCDC73, CCN3, CCNP, CD19, CD34, CDC42EP2, CDC5L, CDH20, CDH3, CDHR4, CDK12, CDK18, CDK5RAP3, CELSR2, CENPE, CENPF, CENPW, CEP55, CERS2, CFL2, CGNL1, CGREF1, CHAC1, CHAF1B, CHCHD2, CHD6, CHD7, CHD9, CHRNA3, CHRNB4, CHST12, CHST2, CILP2, CIMAP1B, CIMIP6, CKB, CLCNKA, CLDN14, CLEC18A, CLEC18C, CLMP, CLP1, CNOT9, CNPY3, CNTFR, COL2A1, COL8A1, COPZ2, COX14, COXFA4L3, CPA5, CPLX1, CPNE4, CPNE7, CPXM1, CR1L, CRABP1, CRCP, CRIPT, CRTAM, CSF1, CSPG4, CSRNP1, CST6, CTCFL, CTDSP1, CTIF, CTLA4, CTNND1, CTRC, CTRL, CTSH, CTSS, CUEDC2, CUX2, CWH43, CX3CR1, CXCR4, CYB561D1, CYB5B, CYP26A1, CYP26C1, CYP2W1, DAB2, DACH1, DAG1, DAND5, DBP, DCAF12, DCAF4, DCUN1D4, DDC, DDI2, DDX1, DDX52, DEF8, DEGS2, DENND3, DERL3, DES, DGKH, DHODH, DHRS9, DIP2C, DMRTB1, DNAJC13, DNAJC16, DNASE2, DNER, DNMT3A, DNPH1, DPEP1, DPEP3, DPF3, DPM2, DPM3, DPY19L3, DR1, DRAP1, DRC12, DSTYK, DTNB, DTWD1, DTX3, DYDC2, DYNLRB1, E2F2, EAF2, EDAR, EDEM2, EEF1A2, EEF1AKMT2, EEF1AKMT4-ECE2, EEIG1, EFEMP2, EFHD1, EFHD2, EFNA3, EIF3C, EIF3D, EIF3K, EIF5, ELK4, ELOVL1, ELOVL3, EMILIN3, EML5, ENPP2, ENSA, ENY2, EPB41L2, EPHA2, EPHB2, EPPK1, EPRS1, EPS8L2, ERBB4, ERI1, ERP29, ESRP2, ETNPPL, ETS1, ETV6, EVX1, EXOG, EZH1, F3, FAAP100, FAAP20, FADD, FAM110C, FAM120A, FAM131C, FAM171B, FAM53B, FAM89B, FAP, FAT3, FCAMR, FCMR, FFAR2, FGF21, FGF23, FGF3, FGF6, FGFR4, FGFRL1, FIBCD1, FIBP, FKBP7, FNBP4, FOSL1, FOXD2, FOXO3, FRYL, FSCN2, FSCN3, FUBP3, FUT2, GAB1, GAB2, GADD45G, GATD1, GBA1, GBF1, GBGT1, GCG, GCKR, GDPD1, GFRAL, GID4, GIPC1, GK5, GLIS1, GLTPD2, GMDS, GMEB1, GMPPB, GNAS, GOLGA6L4, GOLGB1, GP1BA, GP2, GP5, GPR12, GPR88, GPRC5B, GPRIN3, GRB10, GRB7, GRHL2, GRIFIN, GRK7, GRM4, GSTA1, GSTA2, GSTA5, GTF2A1, GTF3C2, GUSB, H1-7, H2AX, HAPLN4, HCRTR2, HECTD4, HELZ, HEXIM2, HEY2, HGFAC, HHEX, HLA-B, HLA-C, HLA-DMB, HLA-DQA1, HLA-DQB1, HLA-DQB2, HLA-DRA, HLA-DRB5, HLX, HMCN1, HMGA2, HMGCLL1, HNF1B, HNF4G, HNRNPA1L3, HNRNPA3, HNRNPL, HNRNPR, HORMAD1, HORMAD2, HOXC13, HOXD1, HPGDS, HRG, HSD17B1, HSD17B6, HSPA1A, HSPA1B, HSPA1L, HSPA4, HSPB1, HSPB9, HTR1D, HTRA1, HYDIN, HYKK, IDUA, IFI30, IFITM3, IGDCC4, IGF2BP2, IGF2R, IGFBP5, IGLL1, IGSF21, IHO1, IKZF1, IKZF3, IL17RD, IL18R1, IL18RAP, IL20RB, IL23R, IL27, IL36R, INAVA, INHBB, INO80, INPP4B, INS, IP6K1, IPPK, IQCN, IREB2, IRF5, ITM2B, IZUMO1, JUND, KANSL2, KBTBD2, KCNG4, KCNH1, KCNH2, KCNJ11, KCNK10, KCNK7, KCNN3, KCNQ2, KCNS3, KCP, KCTD13, KDF1, KIAA0319, KIF21B, KIF3C, KLF1, KLF12, KLF3, KLHDC4, KLHDC8B, KLHL27, KLHL36, KNG1, KPNA2, KPNA3, KRTAP5-6, LACTBL1, LAMA5, LAMC1, LAT, LAYN, LDB3, LEMD3, LGALS4, LHX3, LIPH, LMAN2, LMNA, LMNB1, LOC124906010, LPA, LRG1, LRP1B, LRP4, LRRC25, LRRC3C, LSM3, LSP1, LTA, LTBP3, LTK, LUZP1, LY86, LYZL1, MACF1, MAFF, MAGOH, MANBA, MAP2K4, MAP3K14, MAPK3, MAPKAPK5, MAPRE2, MARCHF3, MARK3, MAS1, MAT1A, MAU2, MBNL1, MCAM, MCHR1, MCL1, MDH2, MED1, MED18, METTL21A, MICA, MIEN1, MINPP1, MIPOL1, MIS12, MITF, MOGAT2, MOK, MR1, MRM1, MROH6, MRPS18A, MRPS30, MRTFA, MSANTD1, MSL2, MSRB3, MST1R, MSTO1, MTARC1, MTCH2, MTIF3, MTMR7, MUC1, MXD3, MYBPC3, MYEOV, MYL2, MYMX, MYO19, MYPN, NAA25, NAA60, NACA2, NAGLU, NBAS, NBEAL1, NCAN, NCOA6, NDRG1, NDUFC2-KCTD14, NDUFS3, NECTIN1, NECTIN2, NES, NEU2, NEUROD2, NF1, NF2, NFATC1, NFE2L1, NFKB1, NICN1, NINJ1, NIPSNAP2, NKX1-2, NKX2-6, NMB, NMI, NMRK2, NMT2, NNMT, NOB1, NOG, NOL6, NOLC1, NOTCH4, NPAS2, NPIPB6, NPIPB9, NRF1, NRIP1, NRN1L, NRSN1, NT5C3A, NUCB2, NUCKS1, NUDT2, NUF2, NUMB, NUP160, NUPR1, NUPR2, NXPE1, NYAP2, OCIAD1, OCIAD2, OPLAH, OPN1SW, OR10AD1, OR4A16, OR4A5, OR4C11, OR4C15, OR4C16, OR4C46, OR4P4, OR51V1, OR52H1, OR5D3, OR8S1, OSBPL2, OSM, OVOL1, P2RX7, PACSIN3, PAPPA, PAX4, PAX8, PBX2, PCNX3, PCOLCE2, PCYOX1, PDE1A, PDE1C, PDE4C, PDE8A, PDLIM5, PDZK1IP1, PELP1, PEMT, PEX39, PGM5, PGP, PHKG1, PHTF2, PIBF1, PIGH, PIGK, PIGV, PIK3R1, PIK3R2, PJVK, PKLR, PKP3, PLA2G15, PLD2, PLEK2, PLEKHA1, PLEKHA3, PLXND1, PMFBP1, PMVK, PNLDC1, PNPO, POLR2F, POLR2H, POP5, POU2AF3, PPARG, PPDPF, PPFIA2, PPM1G, PPM1J, PPP1CC, PPP1R1C, PPP1R3B, PPP2R1B, PRDM7, PRDM8, PRDX1, PRKACG, PRKCE, PRLHR, PRR15L, PRR30, PRX, PRXL2A, PSD4, PSMA4, PSMA5, PSMA6, PSMC3, PSMC3IP, PSMD1, PSMD12, PSMD2, PSMD3, PSMD6, PSRC1, PTGER1, PTMA, PTPN11, PTPN12, PTPN14, PTPRC, PTPRN, PURB, PYCR3, QARS1, QRICH1, QRSL1, RAB11FIP5, RAB29, RAB2A, RAD51C, RAD54B, RALB, RAMP2, RAMP3, RAPH1, RAPSN, RASA2, RASD1, RASGRF1, RBBP5, RBBP8NL, RBFOX2, RBM38, RBX1, RCBTB1, RCC1, RCOR3, RD3, RDH16, REXO2, RGMB, RGS12, RGS14, RGS9BP, RHPN2, RNASEH2C, RNF135, RPA2, RPAP1, RPL13, RPLP2, RPRD2, RPS10-NUDT3, RPS27L, RPSA, RRAGD, RREB1, RRP36, RRP7A, RSBN1L, RTCA, RTF1, RTN4RL1, RTN4RL2, SACK1C, SACK1E, SART1, SBF2, SCN10A, SCN5A, SCNN1G, SDR9C7, SEC11A, SECISBP2L, SEL1L, SELENBP1, SEMA4A, SEMA4D, SEMA6C, SENP2, SEPTIN14, SEPTIN8, SERPINB9, SERPING1, SERTAD1, SESN2, SESTD1, SETBP1, SH2B1, SHF, SHH, SHLD2, SHROOM1, SIKE1, SIM1, SKIC8, SLC12A4, SLC12A7, SLC15A2, SLC17A2, SLC1A7, SLC22A1, SLC22A2, SLC22A3, SLC25A17, SLC26A9, SLC28A2, SLC2A6, SLC2A9, SLC30A1, SLC39A8, SLC43A3, SLC45A4, SLC49A3, SLC4A10, SLC4A8, SLC52A1, SLC6A12, SLC6A13, SLC7A13, SLC7A9, SLC8A1, SLC9A4, SMAD3, SMAD7, SMIM29, SMIM30, SMIM38, SMKR1, SMLR1, SND1, SNRPC, SNTN, SNX10, SNX11, SNX6, SOCS2, SORBS1, SORL1, SOWAHA, SP1, SP6, SP7, SPAAR, SPATA18, SPATA2L, SPATA33, SPG7, SPI1, SPIRE2, SPPL3, SPRYD7, SPSB4, SPTBN1, SQOR, SRARP, SREBF1, SRP54, SRPK2, SRRM3, SSBP3, ST6GALNAC4, STAC2, STAC3, STAMBP, STARD3, STAT3, STAT5B, STC1, SUFU, SULT1A1, SUSD3, SVIL, SWAP70, SYCP1, SYN2, TACC2, TADA2A, TAF4B, TBC1D1, TBC1D3F, TBKBP1, TBX21, TBX3, TBX4, TCF23, TCL1A, TCL1B, TCTN3, TEAD4, TENT5B, TERF2, TESK2, TET3, TEX46, TGFBR2, THADA, THEMIS2, TIE1, TLCD3B, TLN2, TLR10, TM4SF5, TMEM106C, TMEM125, TMEM163, TMEM167B, TMEM176A, TMEM184B, TMEM185B, TMEM200A, TMEM239, TMEM244, TMEM250, TMEM51, TMEM74, TMPRSS5, TNF, TNKS, TNRC6B, TNXB, TOMM40, TPCN2, TPM1, TPPP, TPRKB, TRAF3, TRAF5, TRAFD1, TRAP1, TRH, TRHR, TRIB1, TRIM46, TRIM48, TRIM8, TRIOBP, TRIP13, TRMT11, TRMT61A, TRNP1, TRPC4AP, TRUB1, TSGA10IP, TSHB, TSHR, TSPAN9, TTBK1, TTC8, TTC9B, TTLL4, TUBB3, TUBG1, TUBG2, TYRO3, TYROBP, U2SURP, UBA7, UBAP2, UBASH3B, UBE2J1, UBE2Q2, UBXN6, UMOD, UNC119B, UNCX, UQCC1, UQCR10, USP10, USP38, USP4, UVRAG, VAMP4, VAV2, VCAM1, VDR, VEGFA, VIRMA, VMO1, VPS11, VPS18, VPS72, WDR1, WDSUB1, WIPI1, WNT7A, WNT9A, WWP2, XIRP1, XPNPEP1, XPNPEP3, XYLB, YPEL3, YTHDF1, YY1, ZBTB14, ZBTB17, ZBTB38, ZBTB46, ZBTB7A, ZC3H11B, ZCCHC10, ZDHHC11B, ZDHHC18, ZDHHC5, ZFAT, ZFP3, ZFP90, ZHX3, ZNF101, ZNF14, ZNF318, ZNF346, ZNF396, ZNF490, ZNF512, ZNF512B, ZNF518B, ZNF570, ZNF572, ZNF592, ZNF641, ZNF655, ZNF713, ZNF768, ZNF778, ZNF793, ZNF800, ZPBP2, ZSWIM2, ZYG11B
Column: media-5.xlsx-Sheet1-Upstream_gene_ID
Caption: the cluster ‘Increased urate’ (EUR, AMR, and AFR; Anderson-Darling test, all p-values available in **Tab.S5**)

Genes (1035): AAGAB, ABCA4, ABCC10, ABCC8, ABCD3, ABHD1, ABHD16B, ABRAXAS2, ACAD11, ACADS, ACKR5, ACOT4, ACOT6, ACP3, ACSM2A, ACSM2B, ACTG1, ACTG2, ACTN4, ACVR1B, ACVR2A, ADAMTS7, ADM, ADRM1, ADSL, AFAP1L1, AGBL2, AHCYL1, AHI1, AIF1, AK5, AKAP11, AKAP7, AKR1A1, AKT2, ALDH2, ALDH3A2, ALDOA, ALG8, ALG9, ALMS1, ALPK3, AMHR2, AMIGO1, AMN, ANKRD11, ANKRD33, ANP32D, ANXA9, AOC1, AP5B1, APEH, APOC1, APOC4, APOE, APOL2, APOL3, APOL4, ARFGAP3, ARHGAP27, ARHGAP29, ARHGEF25, ARHGEF26, ARID1A, ARL11, ARL16, ARL3, ARMC2, ARMC9, ARMS2, ARPC2, ARRB2, ASCC2, ASCC3, ASCL2, ASL, ASTN2, ASXL2, ATOH7, ATP13A3, ATP1A1, ATP1B3, ATP2A1, ATP5MC2, ATP5MJ, ATP8B4, ATRNL1, ATXN2L, B3GNT7, B4GALNT4, BAG5, BAG6, BAZ1A, BAZ2B, BCAS1, BCAS2, BCL11A, BCL11B, BCL2L14, BDKRB2, BICD2, BIRC7, BLTP3A, BMP5, BMPR1A, BOLA3, BORCS7, BPNT1, BRAP, BRD3OS, BRIP1, BTBD16, C11orf21, C11orf68, C11orf71, C16orf90, C17orf58, C17orf67, C19orf47, C1orf116, C1orf210, C20orf141, C2CD4B, C3orf49, C3orf62, C5orf63, CA11, CA12, CABP1, CABP7, CACNA1S, CACNG1, CACNG2, CACUL1, CALCOCO1, CALCRL, CARD19, CASTOR1, CATSPER1, CAVIN1, CBL, CBX1, CCDC121, CCDC136, CCDC163, CCDC170, CCDC85B, CCN3, CCNP, CCNT1, CCR8, CD28, CD2BP2, CD46, CD55, CD58, CD86, CDC14A, CDH1, CDH20, CDH3, CDHR4, CDK10, CDK12, CDK5RAP3, CDKAL1, CELA2A, CELF1, CEND1, CENPF, CENPW, CEP72, CEP89, CERS5, CERS6, CFAP144, CFL1, CFL2, CHAT, CHCHD2, CHCHD4, CHD6, CHD7, CHD9, CHLSN, CHMP1A, CHRNA5, CHRNA9, CHRNB4, CHST2, CIMAP1C, CIMIP1, CIMIP7, CKB, CLCNKB, CLDN10, CLDN14, CLEC18A, CLNK, CMSS1, CMTR2, CNNM2, COASY, COL25A1, COL2A1, COL8A1, COPS2, COPZ2, CORO1A, COXFA4L3, CPA1, CPNE7, CPT2, CPXM1, CRABP1, CRABP2, CRADD, CREB1, CREBBP, CRISPLD2, CRYGN, CSF1, CSF3, CST6, CSTPP1, CTDP1, CTIF, CTLA4, CTRC, CTSH, CTSK, CTSS, CTSW, CTXND2, CUL2, CUX2, CWH43, CXCR4, CYB5B, CYP20A1, CYP24A1, CYP26A1, CYP27A1, DAPK3, DCAF12, DCAF4, DCDC1, DCDC2, DCUN1D4, DDB2, DDX1, DEF8, DGAT2, DGKH, DHRS9, DHX36, DIS3L2, DLL4, DMBT1, DMGDH, DNAJB1, DNAJC10, DOK7, DPAGT1, DPEP1, DPEP2, DPEP3, DPF2, DPH1, DPP4, DPP8, DRG2, DRGX, DRICH1, DSP, DSTYK, DUSP11, DUSP14, DYDC1, DYM, DYNLRB2, E2F2, E4F1, EBPL, ECH1, EDEM2, EEF1A2, EEF1AKMT2, EEIG1, EFNA1, EGR3, EHBP1L1, EIF1AD, EIF2B4, EIF3CL, EIF4G1, EIF5, ELFN1, ELOVL3, EML6, ENPP2, ENSA, ENTPD1, ENTREP3, EPAS1, EPB41L2, EPB41L3, EPHA2, EPRS1, ERI1, ERP27, ETS1, ETV5, EXD1, EXOC6, EXOSC4, EXTL2, EYA4, FAAP100, FAIM2, FAM120AOS, FAM171A1, FAM177A1, FAM180B, FAM25A, FAP, FARSA, FBLIM1, FBXL20, FBXO22, FBXO42, FDPS, FERRY3, FFAR4, FGF5, FGF6, FGFR4, FGFRL1, FKBP7, FKBP9, FLI1, FLNB, FNBP1L, FNBP4, FOLH1, FOXA1, FOXO3, FSTL4, FUBP3, FUT1, FUT2, FXN, GAB1, GADD45G, GADL1, GAK, GAL3ST3, GATA5, GATAD2A, GATM, GCC1, GCDH, GCG, GCHFR, GDPD3, GFRAL, GFUS, GGNBP2, GGT7, GIGYF2, GIPC1, GLI2, GLIS1, GLTPD2, GMEB1, GNMT, GOLPH3L, GPATCH1, GPBAR1, GPBP1L1, GPR139, GPR61, GPRIN3, GPSM3, GPX1, GRB10, GRB7, GRIFIN, GRIK2, GSDMA, GSDMB, GSTA1, GSTA2, GSTA5, GSTM4, GTF2A1, GTF3A, GUK1, H1-0, H1-7, H2AC25, HAPLN4, HBB, HCN1, HDGFL2, HEATR4, HECTD4, HES1, HESX1, HEXIM1, HEY2, HGFAC, HHEX, HLA-DMA, HLA-DOB, HLA-DQA1, HLA-DQA2, HLA-DQB1, HLA-DQB2, HLA-DRA, HLA-DRB5, HMBS, HMGA1, HMGCLL1, HNF1B, HNF4G, HNRNPA1L3, HNRNPR, HOATZ, HOXA13, HOXC12, HSPA1A, HSPA1B, HSPA4, HSPB1, HSPB7, HTR1D, HTR3D, HYKK, ICOS, ID3, IER5, IFI30, IFIH1, IFITM10, IFT70A, IGF1R, IGF2, IGF2BP2, IGF2R, IKZF2, IKZF3, IL12RB2, IL18RAP, IL27, IL33R, IL37, ILDR1, ILRUN, INHBB, INKA1, INO80, INO80C, INPP5D, IP6K1, IQCB1, IQCN, IQSEC3, IREB2, IRF5, IRS1, ITGA8, ITM2B, ITPKA, JCAD, JHY, JUND, KANSL2, KAT2B, KAT5, KBTBD2, KCNG2, KCNH2, KCNK2, KCNN3, KDM1A, KDM5A, KIF11, KIF21B, KIF3C, KLF1, KLF12, KLF15, KLF5, KLHDC7A, KLHDC8B, KNG1, KPNA2, KRTAP5-6, KRTCAP2, KRTDAP, L3MBTL3, LACTB, LACTBL1, LAMC1, LAMC2, LAMC3, LARP4B, LEMD3, LEP, LFNG, LHPP, LHX3, LIPF, LMAN2, LOC124906010, LPA, LPIN3, LRFN3, LRP8, LRRC55, LRRC66, LRRCC1, LSM4, LTB, LY6G6F, MAMSTR, MANBA, MAP1LC3A, MAP2K2, MAP3K11, MARCHF3, MARK3, MARVELD3, MAS1, MAST2, MAT1A, MBNL1, MCCD1, MED11, MED18, MED19, MED8, MED9, MEGF10, MGA, MGAT5, MGMT, MICA, MICALL2, MIDN, MINK1, MITF, MLST8, MN1, MOBP, MON1A, MPL, MPV17L2, MRPL33, MRPS6, MRS2, MSI2, MSRB3, MST1R, MSTO1, MTCH2, MTMR3, MUC1, MXI1, MYBPHL, MYEOV, MYH9, MYL2, MYMK, MYO1G, MYOF, MYORG, MYOT, MYZAP, NAA25, NACA2, NAGLU, NAIF1, NAPRT, NASP, NAT8, NCALD, NCKAP5L, NCOA7, NCR3LG1, NDC1, NECTIN2, NELFCD, NEU1, NEUROD2, NFAT5, NFATC1, NFATC2IP, NFE2L2, NFE2L3, NFIX, NFKB1, NFKB2, NFKBIA, NIPSNAP2, NKD2, NLRP1, NOS3, NOTO, NPEPPS, NPIPB8, NPIPB9, NPLOC4, NRBP1, NRF1, NRSN1, NSD1, NUCKS1, NUDCD1, NUDT3, NUDT4, NUP160, NUPR1, NUPR2, NXPE1, NXPE4, OBP2B, OCIAD1, OCIAD2, OR10AD1, OR4A15, OR4A5, OR4C11, OR4C15, OR4C16, OR4C46, OR4P4, OR4S2, OR52B6, OR5BS1, OR9Q1, OSBPL7, OVOL1, P2RX4, PACSIN1, PAQR9, PAX4, PBLD, PBX2, PBX4, PBXIP1, PCCB, PCED1A, PCGF3, PCK1, PCSK9, PDCD5, PDE1A, PDE3A, PDE6D, PDE7B, PDE8B, PDILT, PDLIM5, PDPR, PELP1, PEMT, PHACTR4, PHETA1, PHF2, PICK1, PIGR, PIP5K1A, PIP5KL1, PITPNC1, PITX3, PKHD1, PKHD1L1, PLA2G15, PLA2G4A, PLAU, PLCD4, PLEC, PLEKHA1, PLEKHA3, PLEKHH2, PLEKHH3, PLEKHM2, PLG, PLS1, PLXNA2, PMVK, PNPLA2, POU2AF1, PPARG, PPARGC1A, PPDPF, PPFIA1, PPM1E, PPP1R1B, PPP1R3A, PPP1R3B, PPP4C, PRDM12, PRDM7, PRDM8, PRG4, PRKAR1A, PRKG1, PROCR, PRR13, PRR15L, PRRC2C, PRRG4, PRRT1, PRSS3, PRXL2A, PSKH1, PSMA4, PSMB10, PSMB4, PSMB6, PSMD12, PSMD2, PSPH, PSRC1, PTCRA, PTGFRN, PTGR2, PTGS2, PTK6, PTPN12, PTPN3, PTPRF, PTPRJ, PXYLP1, QARS1, QSOX2, R3HDM2, RAB11FIP4, RAB29, RAB5C, RAB7B, RAB8B, RABEP1, RAD23A, RAI14, RALB, RAPSN, RARB, RASA2, RASGRF1, RBL2, RBM25, RBM43, RBM47, RBX1, RCOR1, RCOR3, RD3, RDH14, RDH16, RESP18, RETREG3, RGS12, RGS14, RHEB, RINL, RNF152, RNF212, RNF26, RNLS, RP9, RPA2, RPAP1, RPH3A, RPL13, RPL18, RPL31, RPL6, RPP25L, RPS21, RPS6KA2, RRAGD, RREB1, RTKN2, RUBCN, SAMD10, SART1, SCAF8, SCN10A, SCN11A, SCN5A, SCN8A, SDR9C7, SEC11A, SEMA4A, SEMA6B, SENP1, SENP2, SERHL2, SERPINB6, SERPING1, SERTAD1, SERTAD3, SESTD1, SETD3, SFN, SGF29, SH3YL1, SHROOM1, SHROOM3, SIGIRR, SIK2, SIM1, SIM2, SIPA1, SKAP1, SKAP2, SKI, SLC11A1, SLC14A2, SLC15A2, SLC16A10, SLC22A1, SLC22A2, SLC22A3, SLC22A7, SLC25A11, SLC25A17, SLC25A29, SLC25A44, SLC28A2, SLC29A1, SLC2A11, SLC30A1, SLC30A10, SLC30A3, SLC30A4, SLC34A1, SLC35G2, SLC39A13, SLC41A1, SLC43A1, SLC45A3, SLC45A4, SLC5A6, SLC60A1, SLC6A13, SLC7A13, SLC7A2, SLC7A5, SLC7A6, SLC9A1, SLC9A2, SLC9A4, SLC9A9, SLMAP, SMAD3, SMAD7, SMIM38, SMLR1, SMPDL3B, SNCA, SND1, SNRPC, SORL1, SOWAHA, SOX6, SP1, SPATA31H1, SPATA7, SPEG, SPI1, SPON2, SPPL3, SPTBN1, SQLE, SRRM3, SSBP4, SSR1, ST13, ST3GAL1, STAMBP, STAT5A, STC1, STMN3, STOX2, SUCLA2, SUPT3H, SURF6, SYN2, SYNM, SYPL2, SYT1, TAL1, TALDO1, TANC1, TARS2, TBX21, TBX4, TBXAS1, TCAP, TCEA3, TCF23, TCF25, TCL1A, TENT5B, TET1, TEX46, TFDP2, TFEB, TFPI, TH, THPO, THSD7B, TIE1, TIPE2, TLR1, TLR10, TM6SF1, TM6SF2, TMCC1, TMCC2, TMEM106C, TMEM184B, TMEM219, TMEM252, TMEM60, TNF, TNFAIP6, TNFSF11, TNKS, TNP1, TNPO3, TOM1L2, TOMM40, TOP1, TPCN2, TPM1, TPRKB, TPST1, TRA2B, TRAF5, TRAFD1, TRAIP, TRH, TRHR, TRIM33, TRIM48, TRIM8, TRIP12, TRMT61A, TRNAU1AP, TRUB1, TSEN2, TSGA10IP, TSHB, TSPAN14, TSPAN2, TSPAN9, TTBK1, TUB, TUFM, TXNL4B, UBAP1, UBE2D3, UBE2H, UBE2Q2, UGT8, UMOD, UNCX, UQCC1, UQCRHL, USP10, USP19, USP3, USP38, VCAM1, VCL, VEGFA, VIL1, VIRMA, VKORC1L1, VMO1, VPS25, VPS9D1, VWA5B2, WDR1, WDR72, WDR87, WNK2, WNT11, WNT3A, WNT7A, WWP1, WWP2, XIRP1, XKR6, XRN1, XYLB, YPEL2, YPEL4, YTHDF2, YWHAG, YY1, YY1AP1, ZBTB32, ZC3H11B, ZC3HC1, ZDHHC11B, ZDHHC5, ZFP36L2, ZFP90, ZFYVE1, ZNF14, ZNF232, ZNF397, ZNF436, ZNF469, ZNF518B, ZNF572, ZNF592, ZNF607, ZNF641, ZNF713, ZNF747, ZNF839, ZNHIT3, ZPBP2, ZRANB1, ZSCAN2, ZSWIM2, ZYG11A
Column: media-5.xlsx-Sheet1-Downstream_gene_ID
Caption: the cluster ‘Increased urate’ (EUR, AMR, and AFR; Anderson-Darling test, all p-values available in **Tab.S5**)

Paper: PMC10593036 (part 1 of 2)
